Paper: PMC10332930
Gene lists read by software from the paper's tables and supplementary files (Rummagene). Names were converted to human gene symbols, whatever the organism studied; row order is not kept.

Column: 6422941.f1.pdf-1-DIPK1C
Caption: Supplementary Table 1: Genes related to SEMA6A expression in SKCM (Pearson's correlation coefficient >0.5; p < 0.05)  Click here for additional data file
Genes (7): ABCB5, CA14, CABLES1, CLCN7, ESRP1, ITPKB, SLC7A5

Column: IJG2023-6422941.pdf-4-TBC1D7
Genes (34): ABCB5, ABCC2, CDH3, DCT, DERA, DIPK1C, DUSP3, ESRP1, FGD1, GMPR, GPR143, HHAT, IGSF3, IRF4, MITF, MLANA, MYO10, NR4A3, OCA2, PARD6G, PMEL, RAB32, RAB5B, SCARB1, SLC3A2, SNCA, TFAP2A, TIMM50, TRIM32, TRIM63, TRPM1, TTYH2, ZNF703, ZNF749
